Paper: PMC13759583
Gene lists read by software from the paper's tables and supplementary files (Rummagene). Names were converted to human gene symbols, whatever the organism studied; row order is not kept.

Column: 10142_2026_2125_MOESM2_ESM.xlsx-S7-Unnamed_2
Genes (6): CLOCK, CRY1, AMOTL2, CCN1, CCN2, ANKRD1

Column: 10142_2026_2125_MOESM2_ESM.xlsx-S8-Unnamed_3
Genes (42): HMGB2, TEAD2, SULF1, DOCK4, PRCP, LIMCH1, CCN2, SRC, TEAD3, BMPR2, PTK2, CCN1, TEAD4, CXCR4, WWTR1, AMOTL2, BCL2L11, CRY1, UTRN, PDE4B, BHLHE40, ACTA2, CDH2, YAP1, RORA, RHOB, COL1A1, GRB10, PIEZO1, MTUS1, TEAD1, CLOCK, PLPP3, ANKRD1, PECAM1, KIT, JAG1, KNSTRN, VASH1, TGFB2, RHOJ, MATN2

Column: 10142_2026_2125_MOESM2_ESM.xlsx-S12-Gene
Genes (7): CLOCK, AMOTL2, CCN1, CCN2, ANKRD1, BMPR2, CRY1
